Paper: PMC8322155
Gene lists read by software from the paper's tables and supplementary files (Rummagene). Names were converted to human gene symbols, whatever the organism studied; row order is not kept.

Column: 41467_2021_Article_24940.nxml--Unnamed_0
Caption: To better characterize the cytokine storm caused by COVID-**1**  Plasma levels of 62 cytokines measured in 14 infected pregnant women (PP), 28 uninfected pregnant women (PN) and 15 age-matched nonpregnant controls (CTR)Growth factorsEGFFGF basicG-CSFGM-CSFPDGF-AAPDGF-AB/BBTGF-αVEGFIL-3ChemokinesCCL2CCL3CCL4CCL5CCL11CCL19CCL20CXCL1CXCL2CXCL10CX3CL1Pro-inflammatory cytokinesIFN-αIFN-βIL-1αIL-1βIL-6IL-7IL-11IL-17IL-17CIL-17EIL-18IL-23IL-33TNFAnti-inflammatory cytokinesIL-1RAIL-4IL-6RAIL-10IL-19Immunoregulatory cytokinesIFN-γIL-2IL-5IL-12p70IL-13IL-15IL-27Other moleculesAPRILBAFFBMP2BMP4BMP7CD40LFASFASLFLT-3GRZBLEPTINLEPTIN ROPNPD-L1TACITRAIL
Genes (40): BMP2, BMP4, BMP7, CCL11, CCL19, CCL2, CCL20, CCL3, CCL4, CCL5, CD274, CD40LG, CX3CL1, CXCL1, CXCL10, CXCL2, EGF, FAS, FASLG, IL10, IL11, IL13, IL15, IL17A, IL17C, IL18, IL2, IL27, IL3, IL4, IL5, IL6, IL6R, IL7, SPP1, TNF, TNFRSF13B, TNFSF10, TNFSF13B, VEGFA
